Gene lists read by software from the paper's tables and supplementary files (Rummagene). Names were converted to human gene symbols, whatever the organism studied; row order is not kept.

Genes (8): ACE, AGT, GSTP1, LPL, MTHFR, NOS3, SERPINE1, TEAD1
Column: je-16-001.nxml--Genotypes
Caption: model (Table 2).9 The distributions of candidate genes for hypertension pregnancy are shown in **Table 3**  Distributions of variants of candidate genes for hypertension in pregnancy (%)AAAGTAT1NOS3ACEFVPAI-1TNF-αMTHFRLPLB3ARGSTP1mEH

Paper: PMC7560546
